Paper: PMC12534433
Gene lists read by software from the paper's tables and supplementary files (Rummagene). Names were converted to human gene symbols, whatever the organism studied; row order is not kept.

Column: 41467_2025_64316_MOESM3_ESM.pdf-0-Unnamed_1
Genes (11): C2, C3, C12orf57, C9, SUPT20H, C4A, BBS9, C7, C5, PLAC8, C6
